Source: Rummagene, which extracts columns of genes from supplementary tables. Genes are given as human symbols even where the study used another organism, and not in the table's order.

Genes (6): CYSLTR2, EIF1AX, GNA11, GNAQ, PLCB4, SF3B1
Column: iovs-65-2-27.nxml-Table_1-Driver_Mutations

Paper: PMC10868634
